Gene lists read by software from the paper's tables and supplementary files (Rummagene). Names were converted to human gene symbols, whatever the organism studied; row order is not kept.

Genes (5): AHNAK, AKAP8, NONO, SPOP, U2AF1
Column: 41392_2024_Article_2013.nxml-Table_4-Name

Paper: PMC11570651
